Paper: PMC10939151
Gene lists read by software from the paper's tables and supplementary files (Rummagene). Names were converted to human gene symbols, whatever the organism studied; row order is not kept.

Column: KMCO_11_2328873.nxml-Table_1-Gene_Symbol
Genes (10): AKT1 CREBBP EIF4EBP1 HMGA2 KIF4A PLK1 POLR2I SMARCA4 THBS1 TSSC4

Column: KMCO_11_2328873.nxml-Table_2-Gene_Symbol
Genes (12): AKR1B10 ATOX1 CDK7 HNRNPC HSPB1 LGALS1 MGMT NDUFA13 PTGS2 RAD50 RELB SMARCA4
